Paper: PMC11688069
Source: Rummagene, which extracts columns of genes from supplementary tables. Genes are given as human symbols even where the study used another organism, and not in the table's order.

Column: medi-103-e40899.nxml-Table_1-Trait
Genes (7): IGF1, IGF1R, IGFBP2, IGFBP3, IGFBP6, IGFBP7, IGFBPL1

Column: medi-103-e40899.nxml-Table_2-Exposure; medi-103-e40899.nxml-Table_3-Exposure; medi-103-e40899.nxml-Table_4-Exposure; medi-103-e40899.nxml-Table_5-Exposure; medi-103-e40899-s002.xlsx-Supplement_data_Data_of_IVs-exposure
Genes (8): IGF1, IGF1R, IGFBP1, IGFBP2, IGFBP3, IGFBP6, IGFBP7, IGFBPL1
